Gene lists read by software from the paper's tables and supplementary files (Rummagene). Names were converted to human gene symbols, whatever the organism studied; row order is not kept.

Genes (34): AMER1, ARID1B, ARID4A, ARID4B, ASXL2, BRCA1, CDH1, CPS1, CREBBP, CUL4A, EGFR, EIF4A2, ERBB2, ERBB4, INSR, JAK3, KMT2C, KMT2D, MED12, MGA, NBN, NOTCH4, PALB2, PCLO, PDE4DIP, PER1, PIK3CA, PTEN, RNF213, SLIT2, TP53, TPR, UBR5, ZMYM3
Column: ijms-25-02624.nxml-Table_1-Unnamed_0

Genes (32): ABCB1, ASF1B, BAALC, BCL11A, BCL2, BIRC3, BMPR1B, CD274, CDH19, CDK14, FBXW7, KIF4A, LIF, MMP13, MUC1, NCOA3, NRP2, PDK1, PIK3CA, POM121, PTEN, PXN, RASA1, RNF38, SAPCD2, SOCS3, SOX2, SOX4, STAT3, SYVN1, WWP1, ZEB2
Column: ijms-25-02624.nxml-Table_2-Target_Transcripts

Paper: PMC10931613
